Paper: PMC13559128
Source: Rummagene, which extracts columns of genes from supplementary tables. Genes are given as human symbols even where the study used another organism, and not in the table's order.

Column: v1.xml-Table_1-Gene
Genes (6): TJP1, TFAM, OCLN, GAPDH, DDIT3, HSPA5
